Paper: PMC12689182
Source: Rummagene, which extracts columns of genes from supplementary tables. Genes are given as human symbols even where the study used another organism, and not in the table's order.

Column: main.nxml-Table_2-Gene_Symbol
Genes (21): CTSW ADAM22 GIMAP1 TDRD15 SVEP1 IL5RA CAVIN4 BTN3A3 MZB1 PYHIN1 MPEG1 CD96 BTN3A2 TP53BP2 TCTN2 ADGRG6 C5orf63 UTS2 SPSB1 AFF4 BTN3A1

Column: main.nxml-Table_3-Unnamed_0
Genes (11): ZKSCAN5 FXYD6-FXYD2 PREX2 LIG4 RASEF SLC8A1 ALS2CL EPHB4 EFNA5 NEK3 SMAD1
